Paper: PMC9613475
Gene lists read by software from the paper's tables and supplementary files (Rummagene). Names were converted to human gene symbols, whatever the organism studied; row order is not kept.

Column: 41375_2022_1705_MOESM2_ESM.xlsx-Cohort_1_neopeptides-Gene_ID
Caption: type II, CMML-II with a higher mutational burden (mean 100 mutations, SD = 55), 78**3**  Supplementary Table 3
Genes (71): ACKR2, ADGRA1, AP3S1, ARHGEF4, ASTN1, ASXL1, ATM, BCL11A, BICDL2, C11orf52, CABIN1, CCDC40, CEBPA, CEP164, CLMB, CNTNAP4, COL19A1, DNAH5, DSP, EEA1, ESPL1, EZH2, FAM131C, FBXO38, GATA3, GLA, GOLGA6A, GRINA, GRM5, GTPBP6, HS3ST4, IFI6, IL37, IL9R, IRF1, JMY, KIAA1217, LCA5L, LYRM2, MEGF8, MLPH, MRPS22, MTCL2, NCF2, NIBAN2, NOS2, NPNT, OR5AK2, PLCG2, PLEKHG3, PLEKHJ1, PLPP6, POU4F1, PTPN11, RAMAC, RASAL2, RPRD1B, RUNX1, RYR2, SETBP1, SF3B1, SLC6A16, SMC1A, SNTN, SUSD6, TG, TUBB8, USH2A, VCF1, WDR93, ZBTB26

Column: 41375_2022_1705_MOESM2_ESM.xlsx-Cohort_2_neopeptides-Gene_ID
Caption: type II, CMML-II with a higher mutational burden (mean 100 mutations, SD = 55), 78**3**  Supplementary Table 3
Genes (132): A2ML1, ABCA2, ACAD10, ACSL6, ACTL8, ADGRE5, AHCYL1, AKAP13, AKR1E2, ALG5, ALOX12B, ANK3, AP1M1, APOBEC3H, ARHGEF37, ATXN3L, BCS1L, BPNT2, CACNA1D, CARD8, CGGBP1, COQ9, CROCC, DNAH11, DNM2, DNMT3A, DNMT3B, DYNC1H1, EBF1, EFCAB3, ELN, ESPL1, EXOSC1, EZH2, F9, FAM120AOS, FAM177B, FAM222B, FAM90A1, FHOD1, FOXD4, FRMPD1, GFOD2, GPR146, H2BC14, HDLBP, HSD17B2, HTR1D, HTT, IDH2, IGF2BP3, INPP5D, JAK2, KCNH3, KIAA1958, KIF1B, KIF3B, LRP12, LTBR, MDH2, MMP17, MMRN1, MMUT, MUC12, MYB, MYLK3, MYO10, NAV1, NBPF26, NRL, NUDT21, PABPC1, PAF1, PARP4, PHC2, PIGO, PKD1L3, PKP4, PLEC, PLEKHM2, PLXNA2, POLE, PPP1R12B, PPP1R21, PPP2R1A, PRMT6, PTPN9, RAB12, RBM14, RBM15, RBMX, RBPMS2, ROR1, RUBCN, SDHA, SFRP4, SLC19A1, SLC5A4, SLC7A4, SMAD7, SPEF2, SPNS2, SRARP, STAG2, STAT5A, STIL, STIP1, STRN, STX5, TGFB3, TIMM50, TLR1, TMX2, TP53, TPST2, TRAK1, TRIM49, TRIOBP, TRMO, TRPS1, TYRO3, VWF, YLPM1, ZBTB38, ZDBF2, ZNF142, ZNF430, ZNF625, ZNF681, ZNF717, ZNF98, ZRANB3

Column: 41375_2022_1705_MOESM2_ESM.xlsx-Cohort_2_neopeptides-Gene_Symbol
Caption: type II, CMML-II with a higher mutational burden (mean 100 mutations, SD = 55), 78**3**  Supplementary Table 3
Genes (135): A2ML1, ABCA2, ACAD10, ACSL6, ACTL8, ADGRE5, AHCYL1, AKAP13, AKR1E2, ALG5, ALOX12B, ANK3, AP1M1, APOBEC3H, ARHGEF37, ATXN3L, BCS1L, BPNT2, CACNA1D, CARD8, CGGBP1, COQ9, CROCC, DNAH11, DNM2, DNMT3A, DNMT3B, DYNC1H1, EBF1, EFCAB3, ELN, ESPL1, EXOSC1, EZH2, F9, FAM120AOS, FAM177B, FAM222B, FAM90A1, FHOD1, FOXD4, FRMPD1, GFOD2, GPR146, H2BC14, HDLBP, HSD17B2, HTR1D, HTT, IDH2, IGF2BP3, INPP5D, JAK2, KCNH3, KIAA1958, KIF1B, KIF3B, LRP12, LTBR, MDH2, MMP17, MMRN1, MMUT, MUC12, MYB, MYLK3, MYO10, NAV1, NBPF26, NCOR2, NRL, NUDT21, PABPC1, PAF1, PARP4, PHC2, PIGO, PKD1L3, PKP4, PLEC, PLEKHM2, PLXNA2, POLE, PPP1R12B, PPP1R21, PPP2R1A, PRMT6, PRPF31, PTPN9, RAB12, RBM14, RBM15, RBMX, RBPMS2, ROR1, RUBCN, SDHA, SFRP4, SLC19A1, SLC5A4, SLC7A4, SMAD7, SOD2, SPEF2, SPNS2, SRARP, STAG2, STAT5A, STIL, STIP1, STRN, STX5, TGFB3, TIMM50, TLR1, TMX2, TP53, TPST2, TRAK1, TRIM49, TRIOBP, TRMO, TRPS1, TYRO3, VWF, YLPM1, ZBTB38, ZDBF2, ZNF142, ZNF430, ZNF625, ZNF681, ZNF717, ZNF98, ZRANB3
